Paper: PMC4176154
Source: Rummagene, which extracts columns of genes from supplementary tables. Genes are given as human symbols even where the study used another organism, and not in the table's order.

Column: supp_gku626_nar-01170-met-g-2014-File003.pdf-1-RHOB
Caption: SUPPLEMENTARY DATA
Genes (5): CNNM2, RARB, ARID3A, HSF1, RNF7

Column: supp_gku626_nar-01170-met-g-2014-File003.pdf-2-SDC1
Caption: SUPPLEMENTARY DATA
Genes (6): LYL1, ASCL2, FXR2, TCF15, HIVEP2, HOXD10

Column: supp_gku626_nar-01170-met-g-2014-File003.pdf-4-CLASH
Caption: SUPPLEMENTARY DATA
Genes (9): NUP153, EZH2, MYC, EN2, HSF2, FXR2, CCND3, HES1, SNX6

Column: supp_gku626_nar-01170-met-g-2014-File003.pdf-5-Alias
Caption: SUPPLEMENTARY DATA
Genes (59): CCNE2, CHMP4B, ATOH7, BHLHE22, ARNT, BZW1, CASZ1, CDX2, CDK4, ASXL1, LMTK1, BMP4, ASCL1, BCCIP, CDKN1C, CDC25A, BMP2, APPL2, BCL3, CDX1, ATF3, BAZ2B, BZW2, GPRASP3, BTAF1, CCND3, CPLX1, ANXA7, AKT1, COPS8, BAG2, COPS6, BRCA2, BMP6, CDNF, CREB3L3, BCL6, BICD1, BCL11A, CDKN1A, ARID1A, CERS2, CNNM2, BRCA1, ATF5, CDPF1, ATF1, ARID3A, BMI1, ASCL2, APC, BAG3, ATXN2, ARID3B, CDKN2D, ALX3, CDKN2C, BCL2L1, BMPR1A

Column: supp_gku626_nar-01170-met-g-2014-File003.pdf-6-CREB3L4
Caption: SUPPLEMENTARY DATA
Genes (60): ETNK2, FOSL1, ESR2, E2F4, DNMT1, DLX3, EBF4, FOS, ETV3, EZH2, E2F5, E2F6, EIF3A, FAP, EN2, DMRT1, EBP, CREM, EGR1, CREG1, EIF4A2, DPF2, BHLHE40, DLX1, ELF5, FOXA2, DPF1, DOCK11, CTF1, CRK, EGR2, E2F1, EIF3J, ELF2, CTCF, CTNNB1, FOXC1, ELK1, EMX1, DONSON, ERF, EHMT2, DLL4, ELK3, ELF3, FIZ1, FOXA1, EGR4, ERBB2, FHL1, ERBB3, DIDO1, DNMT3B, EPHA8, EN1, EHMT1, DLL1, ELF1, EMX2, DLX4

Column: supp_gku626_nar-01170-met-g-2014-File003.pdf-7-FOXD2
Caption: SUPPLEMENTARY DATA
Genes (59): HOXA10, FST, GTF2H1, ID1, FOXM1, HOXD11, HRAS, FOXL1, HOXC4, HDAC1, HOXC5, HLTF, GATA2, HDAC5, HHAT, FOXI1, GATA3, HES7, HOXD9, HOXD8, HOXC6, GATA6, FOXO4, HSF1, GNAQ, GCM2, GNAI2, FXR2, ID3, HOXA3, IRF5, HIVEP1, HOXC11, PAXBP1, FUT8, HOXD1, HMBOX1, FOXE3, FOXN1, HNF1A, HOXD10, IRF2, HOXA9, HOXA1, HLX, HDAC6, HES5, HSF2, HIF1A, GNAI1, GTF2I, HDAC3, ID2, HOXD3, HES1, GGNBP2, FOXQ1, FOXL2, HIVEP2

Column: supp_gku626_nar-01170-met-g-2014-File003.pdf-13-Refseq
Caption: SUPPLEMENTARY DATA
Genes (9): E2F5, PBX3, SETDB1, RHOB, CREM, ID1, HOXD1, XBP1, SREBF1

Column: supp_gku626_nar-01170-met-g-2014-File003.pdf-14-MAF1
Caption: SUPPLEMENTARY DATA
Genes (8): NRM, DLX4, HSF1, GPRASP3, MICB, RFX6, RHOV, BCCIP

Column: supp_gku626_nar-01170-met-g-2014-File003.pdf-47-CNNM2
Caption: SUPPLEMENTARY DATA
Genes (9): DNMT1, SMAD6, OLFM4, ARID3A, CRK, ETNK2, CNNM2, USF2, RARB

Column: supp_gku626_nar-01170-met-g-2014-File003.pdf-61-EZH2
Caption: SUPPLEMENTARY DATA
Genes (8): TTF1, SPDEF, STAT2, MYCL, HES5, EN2, TRIM71, HHAT

Column: supp_gku626_nar-01170-met-g-2014-File003.pdf-84-Refseq
Caption: SUPPLEMENTARY DATA
Genes (9): RARG, NCOR2, OLFM3, LYL1, CRK, ZMYND11, TCF15, MYF5, SDC1

Column: supp_gku626_nar-01170-met-g-2014-File003.pdf-97-USP6
Caption: SUPPLEMENTARY DATA
Genes (9): HOXD11, FXR2, HOXD10, ANXA7, SREBF1, DPF2, TCF19, DLX1, NCOA6

Column: supp_gku626_nar-01170-met-g-2014-File003.pdf-110-HHAT
Caption: SUPPLEMENTARY DATA
Genes (6): NUAK2, ASCL2, HOXD1, STAT6, HIVEP2, GATA3
